Paper: PMC9136667
Gene lists read by software from the paper's tables and supplementary files (Rummagene). Names were converted to human gene symbols, whatever the organism studied; row order is not kept.

Column: main.nxml--Group
Caption: 16S rRNA ranged from 4.59 × 10−7 to 4.30 × 101 as reported in **Table 1**  Normalized copies of ARGs detected in each sample of wild and domestic animalsSympatricS2S3D1D5D6G1G2G3C1C2Non-sympatricD3D4G4G5G6B1B2B3C3C4C5
Genes (13): DIO3, C5, PRB3, C4A, C6orf47, BAG6, CLIC1, C3, C2, PLEKHM1, GPANK1, MAB21L3, ACKR2
